Paper: PMC12296362
Gene lists read by software from the paper's tables and supplementary files (Rummagene). Names were converted to human gene symbols, whatever the organism studied; row order is not kept.

Column: supplementary_bbaf364.pdf-3-NOD1
Genes (63): AGO1, ALB, ANKRD11, ARID3B, ARID4A, ATG5, BACH2, BCL2L11, BRSK1, CAD, CCT6B, CD22, CDK8, CDKN2B, DKK3, E2F3, EMSY, FGF3, FURIN, FYN, GAB2, GATA4, GNA13, GPS2, GTF2I, HLA-B, ICOSLG, KDM4C, LATS2, LTK, LYN, MCL1, MKNK1, NCSTN, NFKBIA, NOTCH4, PAK3, PAK5, PHF1, PPP1CB, PRDM14, PTPN1, PTPRO, RAD54L, RRAGC, RRAS, RUNX2, RXRA, SERPINB3, SETD7, SETDB1, SFRP2, SH2D1A, SLC1A2, SLX4, SMARCA2, STK40, TAP1, TGFBR1, TP53BP1, TUSC3, ZBTB7A, ZFP36L1

Column: supplementary_bbaf364.pdf-3-TAP2
Genes (63): AJUBA, APH1A, ATP6AP1, ATXN7, CD276, CD58, CDC42, CDC50A, CPS1, CTLA4, CUL4A, DIS3, DKK1, DOT1L, DTX1, DUSP9, EIF4E, EPCAM, EXOSC6, FAF1, FGF12, FGF14, FGF23, FRS2, GNA12, GREM1, HDAC1, HDAC7, HIRA, INPPL1, IRF8, KSR2, LATS1, LRRK2, MAP3K14, MAP3K7, MAPK3, MEF2D, MGA, PDK1, PDS5B, PIGA, PIK3CD, PLK2, PMAIP1, PNRC1, PPP4R2, PTP4A1, REST, SAMHD1, SESN1, SETD1A, SOS1, SOX10, SPRED1, STAT4, STAT5A, TAF1, TNFRSF11A, YAP1, YES1, ZNF217, ZNF703

Column: supplementary_bbaf364.pdf-3-GABRA6
Genes (63): ADGRA2, AGO2, CARM1, CD36, CENPA, CRKL, CTNNA1, DAZAP1, DCUN1D1, DDX41, DUSP22, ELOC, ELP2, EPHB1, ERRFI1, ETAA1, FBXO31, FLYWCH1, GSK3B, HOXA3, IKBKE, INHA, INSR, KDM2B, KLF3, KMT2B, MAD2L2, MEF2C, MSI1, MTAP, NOTCH3, NTRK2, NUF2, NUP93, PAG1, PAK1, PARP3, PASK, PCLO, PIK3C2B, PIK3C3, PIK3CG, PIK3R2, PRKCI, PRKD1, PRSS1, PTPN2, RAD52, ROBO1, SERPINB4, SETD3, SETD6, SFRP1, SHOC2, SHQ1, SLFN11, TLE1, TRAF3, TRAF5, TRIP13, U2AF2, UPF1, WHR1

Column: supplementary_bbaf364.pdf-3-MERTK
Genes (63): APLNR, ARFRP1, ARHGAP35, ARID5A, ARID5B, ATXN2, AXL, BABAM1, BTLA, CHN1, CSDE1, CSF1, DDX4, DUSP2, EPHA5, ERCC5, FGF10, FGF19, FGF6, FLT1, FOXF1, GAB1, GATA6, HDAC4, HLA-C, IFNGR1, IKZF3, INHBA, IRS1, LRP6, MAGED1, MAPKAP1, MGAM, MIB1, MSH3, NADK, NFE2, PARP2, PCSK7, PDCD1, PDCD11, PRKDC, PTK7, PTPRS, RAC2, RAD51C, RASA1, RTEL1, RYBP, SEC31A, SMG1, SMYD3, SNCAIP, SPRTN, STAT2, TEK, TLE2, TLE3, TRAF2, TYK2, XBP1, YY1, YY1AP1

Column: supplementary_bbaf364.pdf-3-ZNF24
Genes (63): ACTB, ACTG1, ATP6V1B2, CCNB3, CD70, CHEK1, CKS1B, CRBN, DUSP4, EGFL7, EP400, EPHB4, EPOR, ERF, ESCO2, EZH1, FGF4, GADD45B, GNB1, HSD3B1, IGF2, IKZF2, INPP5D, IRF1, IRF2, IRS2, KEL, KLF2, KLF5, LRP5, MDC1, MPEG1, MYO18A, NEGR1, PC, PDE4DIP, PDPK1, PIK3R3, PLCG2, PRKN, RAB35, RAD50, RAD51D, RECQL, RELN, RHEB, RICTOR, RIT1, RPS6KA4, RPTOR, RRAS2, S1PR2, SCG5, SMARCA1, SMC3, SOCS3, STAT1, TLE4, TLL2, TYRO3, VAV2, XRCC2, ZBTB20
